Gene lists read by software from the paper's tables and supplementary files (Rummagene). Names were converted to human gene symbols, whatever the organism studied; row order is not kept.

Genes (12): ACSS1, UTRN, MAD1L1, ITGAD, PSME3IP1, SMARCD1, CNTN4, KCNQ3, TTC21B, KCNK10, STX1B, KLK4
Column: v1.xml-Table_4-Gene

Paper: PMC3394913
